Source: Rummagene, which extracts columns of genes from supplementary tables. Genes are given as human symbols even where the study used another organism, and not in the table's order.

Genes (6): C2 C4A C5 C7 C6 C3
Column: v1.xml-Table_3-Code

Paper: PMC13803621
